Paper: PMC8531162
Gene lists read by software from the paper's tables and supplementary files (Rummagene). Names were converted to human gene symbols, whatever the organism studied; row order is not kept.

Column: 41380_2021_1104_MOESM13_ESM.xlsx-compound-genes-Unnamed_0
Caption: (SP ranking = 5, PR ranking = 10) (Fig. 5k, l and Tables S7, **S8**)  Supplemental Table S8
Genes (223): PARP1, SLK, TNFSF11, ABCB1, CCN2, FOXO3, MAPK10, BLK, HMGCR, MDM4, MYC, CHRM5, MAPK1, CD274, NR1H4, CDKN1B, ADRA2C, HSPD1, HCK, PSENEN, PNLIP, PPARGC1A, ACAT1, BCR, FYN, BIRC5, IL17A, IGF1R, CCND1, FGF2, CASP8, LCK, CREB1, ESR1, SLCO1B1, AGTR1, RPS6KB1, NOTCH1, NR1H3, ATG3, MAPK3, TLR4, LYN, EPHA2, BAX, MAP3K5, APC, PRKAA2, CASP9, HCN4, HSPA5, CCL17, ARID1A, TERT, NTRK3, MAOA, NGF, CD40LG, MAP1LC3A, EGFR, APH1A, FRK, NOS2, ITGAM, PLAT, TRAF6, BAK1, NFATC1, NFE2L2, PTK2, ATG7, BCL2L1, NTF4, CYP3A4, KIT, CAMK2A, PIK3CA, TNFRSF1B, PPARD, ADRA2A, FOS, SMAD2, UCP1, SREBF1, SRMS, DYRK1A, CASP3, MUC5AC, IFNG, CDKN1A, CXCL8, CASP4, EIF4EBP1, MMP9, DYRK1B, BGLAP, SIK3, IKBKB, HTR1A, SP1, SMAD4, NFKB1, FASLG, DRD2, KRAS, CYP2C9, APOB, MAP1LC3B, SIK1, FAS, KLF2, HMOX1, S100A8, CDC37, BCL2, SOAT1, BRAF, SMAD3, PNP, CASP7, EIF2AK3, TGFB1, STAT3, NPPB, MTOR, FOXP3, IL1B, DVL2, PLAU, EIF2A, NF1, MMP1, ADRA1B, TP53, HTR2A, IDH2, CTNNB1, NCSTN, STAT5B, EGF, HRAS, PRKAA1, PDGFRA, MAPK11, CYP2D6, NFKBIA, MMP13, PIK3CG, PTGS2, NFATC3, NOS1, CHRM3, LY96, MAPK8, SERPINA3, PSEN1, CDK6, TGFBR2, CD14, TFPI, HTR7, CHRM2, IDH1, TNF, CXCL10, BECN1, AXIN1, MDM2, FASN, MAP2K5, MAPK14, MAPK12, CCL5, MYD88, TGM2, CHRM1, ABL2, GSK3A, ABL1, BDNF, CBL, SRC, CHRM4, ADK, NTRK1, CAT, KDR, MMP2, YES1, IL2RA, GATA4, PPARG, CSF3R, STAT1, EGR1, NTRK2, CEBPA, RELA, S100A9, JAK2, IL6, RORC, DDR2, GSK3B, MPO, MET, LIPC, ERBB2, BID, SIK2, FGR, LPL, DDIT3, GDF15, SLC2A4, PDGFRB, FABP4, ACACA, AKT1, IL10, MAPK9, CSF1R, PLCG1

Column: 41380_2021_1104_MOESM13_ESM.xlsx-compound-genes-overlapp-Item
Caption: (SP ranking = 5, PR ranking = 10) (Fig. 5k, l and Tables S7, **S8**)  Supplemental Table S8
Genes (13): ADRA2C, FAS, ABL1, TP53, DRD2, IL2RA, HTR2A, FGF2, HTR1A, SRC, HTR7, EGFR, TNF
